Paper: PMC8923759
Gene lists read by software from the paper's tables and supplementary files (Rummagene). Names were converted to human gene symbols, whatever the organism studied; row order is not kept.

Column: CIN2022-4493347.nxml--Categories
Caption: We also obtained more information about their alterations through cBioPortal (https://www.cbioportal.org/), as shown in **Table 1**  The type and frequency of 19 hub gene alterations in CM (cBioPortal)Cell surfaceCD69CD274KLRD1PDCD1LAG3IL7RHLA-DRB5Toll-like receptorsTNFRSF18TRAT1PDCD1LG2ComplementsGZMKC1QCIntegral component of membraneFLT3OtherIRF1
Genes (10): GZMK, LAG3, TNFRSF18, PDCD1LG2, CD274, CD69, PDCD1, IRF1, TRAT1, KLRD1
